Source: Rummagene, which extracts columns of genes from supplementary tables. Genes are given as human symbols even where the study used another organism, and not in the table's order.

Genes (54): IFI16 TPM3 GNAS MMP13 ALDH1A3 EMILIN1 EMILIN3 SERPINA5 TF PGM1 SFN FGF1 PDLIM4 CHDH TES SLC29A1 BLVRA PTPRE TYMP IL6 SLC25A22 CPT1A SCRN1 PAPSS2 CSRP1 NEBL S100A1 CASP4 PSTPIP1 GALE PRKCZ UPP1 OSBPL3 CILP DCN CHI3L2 NME2 ACTB CCN1 TNFAIP2 ARHGDIA KRT8 SH3PXD2B SMOC2 OSBPL10 TUBB2B EFHD1 SOD3 FIBIN TRPV4 IDUA FAM162A CPPED1 CHST6
Column: key101.nxml-T-Gene
Caption: gene expression levels, and also overlapped a DMR between osteophytic and low-grade articular cartilage (**Table 1**)  Genes with cross-omics significant differences between osteophytic and low-grade articular chondrocytesACTBALDH1A2*ALDH1A3ARHGDIABLVRACASP4CHDHCHI3L2CHST6CILPCOMP*CPPED1CPT1ACSRP1CYR61DCNEFHD1EMILIN1EMILIN3FAM162AFGF1FIBINGALEGNASIDUAIFI16IL6KRT8MMP13NEBLNME2OSBPL10OSBPL3PAPSS2PDLIM4PGM1PRKCZPSTPIP1PTPRES100A1SCRN1SERPINA5SFNSH3PXD2BSLC25A22SLC29A1SMOC2SOD3TESTFTNFAIP2TPM3TRPV4TUBB2BTYMPUPP1

Paper: PMC6055583
